Paper: PMC11892011
Source: Rummagene, which extracts columns of genes from supplementary tables. Genes are given as human symbols even where the study used another organism, and not in the table's order.

Column: v1.xml-Table_4-Transgene
Genes (18): ARSA, ASPA, CLN3, CLN6, CYP46A1, DDC, GAD1, GBA1, GDNF, GLB1, IDS, IDUA, MECP2, NAGLU, NGF, NRTN, SGSH, TPP1
